Paper: PMC9012447 (part 3 of 4)
Source: Rummagene, which extracts columns of genes from supplementary tables. Genes are given as human symbols even where the study used another organism, and not in the table's order.

Column: mmc5.xlsx-A_D1_Gene_Activity-gene_14
Genes (330): CPED1, TRAPPC9, SLC25A25, TPCN1, ZNF300, PPP1R21, RASL12, BCAN, NUDT3, OSBPL6, ANXA6, SOX5, ALDH7A1, PDZD2, UXS1, ECE1, GRK5, POFUT4, H2BC3, PITRM1, LBR, LAMA2, PRF1, WWP2, MPDZ, SLC18A1, IRS1, LBH, LTBP2, ITGA1, NCALD, HEYL, CACNB2, DUSP14, SUMF1, GNA12, MEAK7, RYR2, ALKBH7, AMOTL1, CAPZB, EXOC3L4, DENND2A, IBA57, MAGI1, TACC1, CHST3, NSMCE1, NDUFS2, ASB4, ANGPT2, ST3GAL3, FRMD4B, PDZRN3, LRCOL1, FAAP20, ARHGEF7, ADCY5, ITPR2, ITIH5, KCNK3, C11orf96, TLE1, CALD1, CHSY1, RNLS, TRANK1, FILIP1L, PRPF18, FNBP1, RND3, CHIT1, TBC1D2B, ITGB5, MEF2C, CYTH3, ELL, STARD9, AKAP12, GPR21, PTEN, MYO18B, TBX4, PIK3R4, PTK2, NUAK1, IGF1R, HS1BP3, KCNE4, MCTP2, GPX3, VSNL1, SEPTIN11, TGM2, CNNM2, CLIP2, VGLL4, ALG9, GAB1, HHIPL2, GSTO2, SCHIP1, ADAMTS9, ENAH, FAM171A1, AFAP1L2, TRAPPC12, LCLAT1, ARHGAP42, DOCK6, PDE3A, ARHGAP26, PKNOX2, GUCY1A2, ANKRD11, SPON1, VCL, NES, LEF1, MAP4, CRISPLD2, CAMKK2, SMIM3, FAM13C, THY1, FRMD4A, SAMD5, OTOGL, MN1, NR2F1, KCNC3, SBF2, COTL1, TBX3, CLIC4, MYLK, ZNF438, PREX2, ADH6, TRPC6, SLC4A4, PLCB4, LEPROTL1, NID1, EDNRA, TNS1, NEB, CREB3L2, ZFHX3, LYRM4, PCCA, UACA, MGLL, SHROOM3, GPSM3, COL23A1, GPR108, RASA3, WBP1L, CACNG4, ANKDD1A, PPFIA4, SACS, IFT43, VAC14, GLI2, RGS3, ATP2B4, PHLDA1, ACTN1, PLEKHA2, FHL2, PPFIA3, RFTN1, LAMB4, H4C8, HHLA1, LAMB1, MYO3B, ZNF875, SMIM29, USP2, SUN1, COL4A1, BASP1, P3H2, ZNF763, HACL2, PACS1, CRIM1, PALM2AKAP2, ARHGEF12, FAM163B, CHN1, ROCK2, PAG1, POLA2, LMOD3, PALD1, RPA3, FLYWCH1, MCPH1, PLCB1, WFDC1, IGFBP7, PPP1R12B, GREB1, KLHL26, USP10, SYTL2, GYG1, AXL, RAPGEF1, TCIM, IMPA2, CHRNA1, COL6A3, ZNF217, ADGRD1, ADCY3, ELN, MGST2, SNX29, BMP8A, SPARC, ACTA2, SPTB, PDGFRB, NUMBL, PRELP, ABL1, PDE5A, EPS8, HDAC9, MFGE8, ALLC, MAST2, SNAI2, EPB41L2, VGLL3, IGFBP5, PLXND1, MGME1, EXOC2, COL4A2, RNF152, RAB3IL1, KIF16B, DOK6, SAMD4A, SEMA6D, PABIR1, CACUL1, INPP4B, CACNA1C, RSRP1, CIB4, FHAD1, SLC51B, PRKCE, FSIP1, PDLIM3, MOCS1, NCK2, C20orf202, KCNJ8, MAP4K4, CPA5, GNAI1, FOXF2, PAFAH2, EBF1, TJP1, MYO1B, CASS4, FAM110B, PLAT, AEBP2, BCAS3, VWA8, LDLRAD3, ADRA1D, DGKI, DIAPH1, NKD1, JAM3, DNAJC15, EOGT, FOCAD, SORBS2, LASP1, FERMT2, ANO6, LRRC32, CRTC3, PLEKHO2, CTDSPL, BRD4, DGKH, SLC8A1, CCDC69, SGIP1, CDH6, AFAP1, MKLN1, SLC25A18, THBS1, ZNF846, KCNJ6, ADAMTS10, CDC14B, TCAF1, KCNS2, MAD2L1, FXYD6, RADIL, VAV2, SH3PXD2B, CDK17, RHOBTB1, SMCO4, FGF1, PLXDC1, LMCD1, SH3D19, INPP5A, CCDC102B, ADAMTS1, NID2, H1-3

Column: mmc5.xlsx-A_D1_Gene_Activity-gene_15
Genes (599): SAXO6, FNBP1, SLC23A2, WWTR1, ARFGAP3, C11orf91, ANKRD33B, PALM, MIER2, ST8SIA4, AMN1, GBP5, NRARP, CLEC14A, PKD1L1, CFAP20, TEK, GDPD5, BCR, TRIML1, LSG1, GCNT1, TJP1, DUSP5, RFTN2, PRKCE, ZDHHC14, ARRDC2, CBLB, KLF4, CLIC4, DUSP1, NFATC1, NUCB1, SHC2, VAV3, IL15RA, INSIG1, DPYSL3, RPH3AL, INO80C, UACA, LDB2, COX4I2, TM2D3, TAL1, SHANK3, PARVB, PHLPP1, FOXF1, GSE1, SPC24, CMKLR1, ARHGAP25, PDGFB, AGFG2, NR5A2, KRR1, RARA, SH3BP2, CRYBG1, PDE9A, RP1L1, BTLA, SNX9, MIDEAS, CORO2B, ELK3, JAM2, CTNND1, PPP1R12A, FGD5, SPEF2, NRP1, CD109, CLEC1A, PPP1R18, GNA14, KANK3, DOCK9, ZNRF1, FMNL3, GATAD2A, PHACTR4, TNS4, ITGAV, CSF1, EPAS1, CPNE2, SIPA1, LOXL2, SLC24A4, RASSF4, GRK5, DTL, HTT, POPDC2, LBR, RPS6KA2, PDK4, TCIM, EBF1, CD93, SLC9A8, YAE1, EFCC1, PXDN, GIMAP5, MINK1, TSKU, P2RX7, CYYR1, ADAMTS10, RPL3, PTK2, SLC27A3, TBC1D8, PDE3A, SVIP, KIAA1671, SMURF2, AP3M2, PHLDB1, STARD4, SCHIP1, DAB2IP, KIF25, COL4A1, VWF, CMTM7, SLCO4A1, RAPGEF5, FAM13C, EEPD1, ZMIZ1, NOTCH1, NCK1, ALKBH7, PPM1F, ACE, IBA57, RAPGEF2, EZH1, USP36, LSM4, LRP5, CD34, MRRF, PCTP, FCGR2A, CGNL1, GOSR2, COL25A1, SLC30A10, NEDD9, VIPR1, PROCR, SEPTIN10, EFNB2, GCOM1, SRGAP1, CFAP161, FLT4, SLFN5, ANO10, BMPR2, LRRC32, SCARB1, PTBP1, LHFPL2, TSEN15, NFIC, CARD18, CNKSR3, RGS5, SH3BP5, CEP68, KRT80, NXN, DTNBP1, CDKL1, ENG, DOCK4, ZSWIM2, KANK2, USP31, JAM3, CAV2, SGK1, GIMAP6, USHBP1, GNG11, TCEA2, NPR1, ERC1, TGM2, HIVEP2, COL4A2, SLCO2B1, BAIAP2, TSPAN14, RNF216, SNTG2, SLC9C1, SYN3, STIM2, ABCA4, TNR, ABR, DCHS1, EPHA4, ENDOD1, MSN, PLA2G6, RAPGEF1, CPAMD8, FOXN2, MRPL1, PCDH1, ZEB1, SPTAN1, GFOD1, MBOAT4, HMGXB3, NOSTRIN, SLC35F2, SPTBN1, PDCL, BLMH, HSPA6, SLC26A2, KAT6A, PLEKHG6, ARHGAP18, NRN1, SNRK, RASIP1, AK1, ADGRL2, NCOR2, SSBP4, CMIP, PLCB4, TFPI2, MEAK7, PLSCR4, ITPKB, P4HA1, TRAK1, BST2, WARS1, PRPSAP1, ADAM19, LEPROTL1, CDC42BPB, SLC35G2, LUZP1, ARHGAP29, TMEM109, OR9Q1, ANXA2R, LRRFIP1, PLCB1, ARAP3, ZC3HAV1, CDK17, CYB561, PIGX, CALCRL, MGLL, TBC1D1, ITGA1, CASP1, ERGIC1, EMCN, ADGRF5, JCAD, FMNL2, FOXO1, XXYLT1, SLCO2A1, PECAM1, PDE1C, KL, CLDN5, RNF14, SASH1, RGS12, ARHGAP31, RASGRP3, BCAR1, SSH1, ZNF532, IFT122, CFAP54, STARD8, LNX1, PALD1, PALMD, ACTN4, CDH5, H4C5, DUSP6, KLF10, WRNIP1, NOVA2, APP, ADAMTS9, SERPINB6, ITGB5, DYSF, SLC14A1, RGS3, MCF2L, ICAM2, SH3D19, AFAP1L1, OTOGL, TOX2, TSPAN18, ITGA2, GFOD2, POC1B, CHST12, GNGT1, REELD1, DDIT4, TMEM204, REEP3, SEPTIN9, PRKCH, CLEC9A, NOS3, PABIR1, SH3BP4, F2RL3, LRCH1, FBXW10B, NOL4L, GNA12, ITGB1, ASAP1, PODXL, HECW2, RCSD1, TMEM94, PHLDA1, MEF2A, ODAD3, ARHGEF37, ENTPD1, PREX1, SVIL, SPECC1L, ZFPM2, PRICKLE2, MYH9, ARHGEF7, TSPAN12, CD200, PTPRB, ARHGAP26, INPP5A, LRRC28, TCF7L1, MN1, SORBS1, KLHL6, ARHGAP12, TPST2, MTSS1, HSPG2, SNAP23, RAMP2, AMOTL1, MVB12A, CUBN, DGKH, CCDC88C, LY86, TTYH3, CARD10, MARCKS, MGAT5, PLCG2, SH3PXD2B, BAALC, FAM107A, KIAA1217, FLT1, CFDP1, RAB11A, SLC3A2, EGLN3, PTPRG, MYZAP, ERG, IFT74, KCNJ5, DLEU7, TM4SF1, SLC15A3, RCBTB2, IQCK, CCDC71L, CAV1, YES1, FNDC3A, QKI, CEMIP, TSPAN9, ENTREP2, TMEM140, SOBP, ABCG1, HEG1, S100A13, STXBP6, PLXND1, HS1BP3, DELE1, PIK3C2B, KLF11, COLGALT1, VCF2, CYREN, TRAF3IP2, ADORA3, FGD4, WBP1L, ACER3, S100A16, ETV6, ARHGEF3, ST8SIA6, FRY, MFSD6, KDR, IKBKB, PPP1R16B, NFIX, EXOC6, ITGA6, IFI16, PDE10A, TCF4, DIPK1B, ADA, CLEC2B, ETS1, EPS15L1, VAMP5, ZSCAN10, VPS36, GNAI2, CP, ZNF438, TLE6, ZNF331, TAX1BP1, ST3GAL1, TBX3, VAT1, NPR3, CDR2, CAPZA2, RNF144A, ACVRL1, PRKACG, STK10, STARD9, LMCD1, MEF2C, MRTFB, VASH1, CDC42BPA, TOE1, TPGS1, NR4A1, TMEM100, RGS9, SPATA13, GSN, TM4SF18, DCTN6, ADORA2A, ADARB1, TGFBR2, SDCBP2, TRAF6, CHTOP, BICD1, TIE1, SHE, RBM18, SP110, MGST2, SH2D3C, LDLR, FLI1, PXDC1, MAP4K4, PFDN1, LYVE1, PLPP3, FAT4, PITPNC1, SOCS3, PGS1, C1QTNF6, AEBP2, THSD4, MMP24, ZNF792, CIMIP6, ECE1, TANK, GRAMD1A, PPCDC, S100A4, CA4, BET1, EPOR, KCNN2, FRMD4A, GATA2, KCTD12, SIN3B, LEPR, ATP2B4, CFLAR, MGAT1, TRIM24, RIPOR1, CFAP92, NIPAL2, GAS2L3, PKIG, FLYWCH2, BCAN, GALNT18, RALA, ITPRIPL2, CFAP57, MICALL1, EGFL7, MDFIC, DOCK6, PAK4, RHOJ, VPS53, SWAP70, EPB41L2, SIPA1L2, CX3CL1, DCLK2, CCDC192, ICAM1, ARSA, EBNA1BP2, FAM50B, DUSP22, CCNY, SOX7, SLC60A1, CCDC102A, SEMA6A, KLF2, STEAP1B, LIMK2, FIS1, CFAP20DC, TNFSF10, TTL, EPHB4, SDE2, STOM, SMYD3, APOL1, CYTH1, INTS3, SEC14L1, S1PR1, SSH2, STARD13, ABLIM3, TIAM1, CDC45, PIP5K1C, TAMALIN, TXLNB, GATAD2B, TRIB2, ZBTB35, PXN, PLPPR2, ATP8B1, GIMAP8, HPGD

Column: mmc5.xlsx-A_D1_Gene_Activity-gene_16
Genes (281): RAB11A, RPLP1, IP6K2, QTGAL, PSAP, H3C1, PRPSAP1, CRTC3, USF1, PDE4A, ITGA4, ANP32E, FAM107B, CCSER1, RTN4, FOXN3, TRIM55, PHF20, ST6GAL1, GLRX, FYB1, ST8SIA4, CCDC71L, AMN1, ABHD17A, SDE2, CCDC7, MBLAC1, PPP3R1, WIPF1, KCNIP2, NOSIP, CIAO2A, B4GALT3, APBB1IP, ILF2, CXCR4, PTGER4, OTULINL, ATG3, EEPD1, FAM117A, MBOAT1, SP100, CHIT1, TRIM14, AGTPBP1, ABCG1, BPHL, RAPGEF1, MIS18BP1, MYNN, TRIM41, KDM4C, TIA1, H1-3, ETV6, ALOX5AP, NFE2L2, SNRK, CD69, H3C6, SIGIRR, VSIR, TAFA2, HSP90AB1, PSMA3, DNAJB1, TMEM71, RFFL, XRCC1, MAPK1, SAMHD1, SLC39A10, SMCHD1, CYTIP, RBM8A, NECAP1, CASP9, APH1B, SDCCAG8, LHFPL2, TLR1, LPXN, H1-1, XBP1, HERC4, H4C6, PTP4A2, TSPAN14, P2RY8, PPP1R15B, TMEM80, TNFAIP8, LIX1L, CREBL2, RIN3, EEF1A1, STIM1, GNG2, USP36, MBP, MTSS1, CYRIB, CMTM7, PREX1, TMEM131L, LPIN2, LRRFIP1, PATL2, ATM, RAD52, DOCK10, ATG5, C1orf174, ARHGAP25, CPNE2, MLXIP, EMP3, MGAT1, CCT8, PTPRC, IQSEC1, CENPU, POLR3E, PACS1, HJV, GIN1, GNA13, CDK17, NABP1, ANKRD11, SRGN, GPRIN3, RIPOR1, SMIM29, CNOT6L, AGO2, UCP2, C10orf105, SSBP4, CDC42SE2, SH2B3, MTCL2, CRYBG1, PDE7B, DUSP2, TXLNB, FOXN2, LCP1, ZC3HAV1, GAS7, PNP, FTH1, RIPOR2, MINK1, SLC15A4, GRPEL1, AFF1, STK10, RASA2, MXD1, UBE2D3, SKIC3, SSC4D, CDH23, EPB41, PER1, RPL36AL, KAT6A, WNK1, MTO1, SERTAD2, UBASH3B, GPR18, GIMAP6, ZBTB35, H3C3, TBC1D1, H2BC3, SLC2A1, SBNO1, H3C7, FLYWCH1, RCBTB2, TAGAP, RBM20, CACYBP, SIPA1, MOB3A, PPCDC, IKZF1, LCP2, RPS27A, ASCC1, EPB41L3, LEO1, CDC14A, ATP5IF1, RAB8B, SLC8A1, PRDM1, CD58, MS4A7, FDFT1, RASSF5, GIMAP8, ELL, RGS1, UBAC2, H2AC4, TGFBR2, DUSP22, H2AC7, ARRB2, SLFN12L, RAPGEF6, DPYS, G3BP2, H4C5, TANK, CSF2RA, SGK1, NQO2, USP48, SLC2A3, UST, PIP4K2A, PPP1R2, IQGAP2, STK40, SSH2, GPCPD1, TMED10, HSPA4, MGAT5, RPS27L, ZNF365, KBTBD2, SMAP2, KCTD12, PLAC8, PTK2B, LBR, ZNF169, SHISA5, H4C1, CDR2, TBC1D2B, H4C8, ELF1, THAP6, DUSP10, NDUFC1, ARHGAP18, SERINC5, SUCO, MAPK13, TRABD2A, CYTH1, DDX17, FNBP1, NPC1, GYPC, TXNIP, MAN1A1, ARHGAP10, MIA3, FIG4, UBR2, MDC1, STK4, JARID2, ANXA2R, CD44, LHPP, PPP2R5C, EEIG2, SLC12A6, SLA, CASS4

Column: mmc5.xlsx-B_D1_TF_Activity-motif_name
Genes (90): FOXP1, FOXN2, ATOH8, FOXJ1, RUNX2, FOXC2, FIGLA, FOXE3, NFKB2, ZEB1, FOXK2, FOXJ3, MESP1, AP5Z1, SCRT2, TWIST1, FOXO6, FOXF2, ZNF784, FOXD4L3, FOXO1, FOXM1, SNAI2, RFX1, FOXD4L1, FOXS1, FOXO4, LMO2, POU2F2, FOXA1, TCF3, NFIX, FOXG1, FOXI1, FOXK1, FOXA2, FOXQ1, NFIB, FOXF1, FOSL2, GRHL1, FOXD4L6, FOXB2, ZSCAN16, FOXO3, NFE2L2, SOX4, NFIA, TFAP2B, RUNX3, FOXP4, RFX8, FOXB1, FOXL2, FOXD4L5, FOXD2, TBX5, ZNF35, SCRT1, NFE2, POU5F1B, SNAI1, FOXA3, FOXI2, POU3F4, SMARCC1, ID3, FOXE1, CBFB, TP73, TCF4, RUNX1, ONECUT3, POU2F3, ELF3, TP63, FOXD1, FOXD4, FOXD3, TBX4, FOSL1, BATF, FOXP2, MESP2, FOXJ2, FOXC1, ID4, FOXN3, FOXD4L4, FOXP3

Column: mmc5.xlsx-B_D1_TF_Activity-motif_name_1
Genes (86): FOXD4L6, HNF1B, KLF5, TP63, FOXM1, CTCFL, KLF4, KLF7, NFKB1, IRF5, AP5Z1, FOXD1, FOXO4, KLF2, NFIA, SOX4, FOXE1, NFIX, RFX1, FOXD4L3, RUNX1, FOXN3, FOXB2, SCRT1, FOXI1, FOXJ2, FOXD4L4, RFX3, TP73, RUNX2, RFX6, FOXD2, FOXB1, FOXP3, FOXN2, FOXK2, CTCF, IRF9, FOXG1, FOXO3, FOXP2, ATOH8, SCRT2, FOXC2, FOXD3, FOXO1, FOXD4L5, FOXA2, FOXP4, FOXA3, IRF2, FOXJ3, FOXJ1, KLF3, FOXP1, NFIB, ZIC4, RUNX3, HIC1, FOXQ1, FOXF2, REL, FOXE3, RFX5, RFX4, RFX8, FOXI2, FOXC1, FOXF1, ARID2, GRHL1, CBFB, FIGLA, FOXD4, FOXL2, ZSCAN16, FOXD4L1, TWIST1, IRF8, FOXA1, RELA, FOXS1, RFX2, RFX7, HNF1A, FOXK1

Column: mmc5.xlsx-B_D1_TF_Activity-motif_name_2
Genes (10): SCRT1, MESP1, HNF1B, PITX2, HNF1A, TWIST1, SNAI2, ZEB1, MESP2, TCF4

Column: mmc5.xlsx-B_D1_TF_Activity-motif_name_4
Genes (33): ID4, HNF1A, TEAD1, GRHL1, KLF4, ATOH8, SNAI1, TEAD3, MESP1, ZNF784, GATA1, TWIST1, TCF4, KLF2, MGA, GATA3, MESP2, TBX5, GATA5, HIC2, KLF1, LMO2, TBX4, HES7, GATA2, KLF3, KLF7, ID3, TEAD4, ZEB1, SNAI2, HNF1B, FIGLA

Column: mmc5.xlsx-B_D1_TF_Activity-motif_name_5
Genes (22): GATA5, SNAI2, TBX4, MGA, MESP1, LMO2, FIGLA, TCF4, GATA1, SNAI1, ZNF784, SCRT1, GATA2, ID3, KLF2, MESP2, TWIST1, GATA3, ZEB1, TBX5, GRHL1, ID4

Column: mmc5.xlsx-B_D1_TF_Activity-motif_name_6
Genes (53): MGA, MESP1, MESP2, KLF7, SCRT1, JUND, SP6, SP9, GATA1, KLF14, HES7, TEAD4, SP3, SP8, SNAI2, GATA3, FOSL2, GATA2, TEAD1, SNAI1, EOMES, ATOH8, KLF3, FIGLA, SP5, FOSL1, FOSB, BACH2, KLF5, TWIST1, KLF2, KLF1, LMO2, ZEB1, ID4, HIC2, ZNF784, JUN, ID3, KLF11, SMARCC1, KLF4, SP4, TBX5, TEAD3, SP7, JUNB, BACH1, TBR1, GATA5, FOS, TBX4, TCF4

Column: mmc5.xlsx-B_D1_TF_Activity-motif_name_7
Genes (81): MEOX1, ESX1, HOXD1, LHX2, ISX, RAX2, NKX1-2, NOTO, HOXC9, DLX6, RAX, LHX3, HOXD3, EVX1, GBX1, DBX2, POU6F2, POU2F1, ALX1, UNCX, SHOX, PAX4, LHX9, ZFP42, PHOX2A, VAX2, VTN, ALX4, MNX1, HOXB2, VENTX, EN1, HOXB5, HOXD9, GSX2, MEOX2, HOXB3, NOBOX, HOXA1, DRGX, EVX2, POU4F3, VAX1, EN2, DLX3, HOXA4, HOXA2, HLX, SHOX2, LMX1B, HESX1, ARID3C, LHX1, NANOGP8, PRRX1, MSX1, EMX1, POU3F3, ARX, VSX2, LHX4, GSX1, VSX1, PDX1, PRRX2, ZFHX2, PHOX2B, LBX1, YY2, ARID3B, GBX2, EMX2, OTP, ALX3, TLX2, LMX1A, HOXA6, MIXL1, POU4F1, LHX5, ZNF281

Column: mmc5.xlsx-B_D1_TF_Activity-motif_name_8
Genes (184): BHLHA15, PTF1A, HIVEP3, UBP1, FEZF2, MAFB, MYF6, NFATC3, BCL6, HDX, MAFG, E2F7, SMAD4, NFIB, TFEB, NEUROD2, MAFA, POU3F2, HOXC13, PKNOX2, MEF2C, ZNF76, HMGA2, PAX2, FERD3L, PGR, ZNF384, IRX3, REL, LCOR, NFE2L3, HOXB13, DUX4, NFAT5, HAND1, ZBTB42, RXRG, ZNF75A, RXRA, NFKB1, NR1D2, BPTF, BHLHE22, MEF2B, HAND2, HLF, HOXC10, HSF1, CIC, ZBTB18, NR1H3, HOXA9, RORA, TGIF2LY, SMAD1, HOXC6, MSX2, HIVEP1, HOXA3, STAT3, MEIS2, STAT5A, HOXB6, NEUROD4, SNAI3, TFEC, HOXD12, CPEB1, RORB, STAT4, PBX4, CEBPE, BBX, MYF5, GFI1B, HOXB7, TEF, NR2E3, TGIF2LX, SCX, TWIST2, STAT5B, DBP, BHLHE23, NFATC1, CDX4, NFIX, ATF4, NFIL3, TCF15, NR2F6, POU6F2, TAL1, ZNF75D, SREBF2, CDX2, TFAP4, IRX5, NR2C1, IKZF4, OLIG2, PKNOX1, MAF, NEUROG3, ASCL2, SOX2, RELB, LYL1, MAFK, HOXA13, TCF21, RELA, NFE2L1, OLIG3, NFATC4, HNF4A, CEBPA, NEUROD6, ATOH7, CDX1, IRX1, IKZF1, ZNF143, NFATC2, OLIG1, RBPJ, NR1D1, TCF23, NAIF1, TCF12, RXRB, CEBPB, MSC, MITF, FUBP1, SMAD2, TGIF2, NHLH1, GSC, MYOG, E2F3, STAT1, HSF4, TAL2, INSM1, SOX10, DMRT2, HOXB1, HOXA11, SOX15, SMAD9, NEUROD1, E2F8, ZBTB7A, CEBPD, MAFF, HSF2, CEBPG, ARID3A, HOMEZ, NR1H2, SOX18, MYOD1, HLTF, ZNF713, FEZF1, NFIC, ENO1, GFI1, SOX17, NR2F2, NEUROG1, NEUROG2, ASCL1, MEF2D, HOXB8, HOXD13, NR2F1, MEIS1, TGIF1, KLF6, NHLH2, NRL, HNF4G

Column: mmc5.xlsx-B_D1_TF_Activity-motif_name_9
Genes (89): E2F8, NFATC2, RBPJ, NFE2L3, WT1, CIC, NFE2, SMAD9, STAT1, POU3F2, GLI2, FOSL2, E2F6, NFKB1, RELB, REL, HIVEP1, CEBPA, MAFA, FOSB, CREB5, PAX2, IRF4, JDP2, BCL6, NFATC4, HOMEZ, ZNF75D, JUNB, RORA, HOXA11, SMAD2, BATF, CEBPE, EGR3, NFE2L2, IKZF1, STAT3, NFATC3, HLTF, LCOR, NFATC1, MAFK, HOXA9, KLF6, TCF15, HIVEP3, SIX3, HDX, SOX1, E2F7, E2F3, IKZF4, MITF, MAFG, MAF, THAP12, ZNF75A, NRL, HOXB7, NR0B1, STAT5B, NFE2L1, GFI1B, BACH2, CEBPG, EGR1, HOXC6, SMARCC1, SCX, FOSL1, ZNF384, ATF4, HOXB6, JUND, BACH1, OLIG2, MAFB, JUN, EGR4, NFIC, STAT5A, EGR2, MAFF, PGR, PTF1A, GFI1, FOS, CTCFL

Column: mmc5.xlsx-B_D1_TF_Activity-motif_name_10
Genes (51): TGIF1, HAND2, TCF21, TCF23, PBX4, ISX, NEUROG3, SHOX2, NEUROG1, VTN, NOTO, TWIST2, TGIF2, LHX9, BHLHE23, BHLHA15, OLIG2, MEIS2, HOXD9, SNAI3, RAX2, NEUROD6, NEUROG2, ATOH7, OLIG1, GFI1, PRRX2, TCF15, SCX, HNF4G, RXRA, ZBTB42, OLIG3, HAND1, HOXB6, DLX6, NFIL3, HLF, ZNF274, ZBTB18, DBP, HOXC10, AIRE, HNF4A, HOXB1, DLX3, NEUROD2, TEF, E2F8, NEUROD4, EMX1

Column: mmc5.xlsx-B_D1_TF_Activity-motif_name_11
Genes (38): MAFB, SMAD4, NFIB, HOXC10, MEF2B, SMAD2, HSF1, BHLHE23, TCF15, BHLHA15, TCF23, LCOR, NEUROD6, HSF2, NEUROG1, MEF2A, NEUROD4, E2F8, TCF21, NR2F1, MEF2C, HLTF, E2F3, NEUROG3, NEUROG2, NFIX, NFATC3, E2F7, NFIC, TWIST2, NEUROD1, NFATC2, HSF4, SCX, OLIG2, OLIG1, MEF2D, NEUROD2

Column: mmc5.xlsx-B_D1_TF_Activity-motif_name_12
Genes (7): CTCFL, SRF, MEF2D, MEF2C, MEF2A, CTCF, MEF2B

Column: mmc5.xlsx-B_D1_TF_Activity-motif_name_13
Genes (9): CTCF, EBF1, MEF2B, RBPJ, LEF1, MEF2C, CTCFL, MEF2A, MEF2D

Column: mmc5.xlsx-B_D1_TF_Activity-motif_name_14
Genes (50): ELF2, NR2C2, FEV, FOXP4, ELF4, NFIA, ETV3, IRF9, FOXG1, ETS1, SOX6, ELK1, FOXN2, ERF, CTCF, ELK3, IRF3, FOXN3, SOX12, SPDEF, SOX3, EHF, AP5Z1, FOXP1, SOX30, GABPA, FOXJ3, ETV4, FOXQ1, FLI1, SOX9, CTCFL, SOX11, STAT6, ETV5, ERG, NFIX, ETV2, FOXK2, FOXL2, ETV7, SOX4, SOX5, FOXK1, SRY, SOX13, ETS2, ETV1, FOXF1, ELK4

Column: mmc5.xlsx-B_D1_TF_Activity-motif_name_15
Genes (80): SPDEF, SPI1, USF1, ETV6, BMAL2, IRF1, ARNT, BMAL1, CBFB, PRDM1, E2F5, ETS1, SPIB, IRF2, ELF2, IRF4, NRF1, IRF6, RUNX3, GATA2, HES4, BHLHE41, ETV2, SPIC, TFEB, YY1, BHLHE40, KMT2A, MLX, ZBTB33, RUNX2, TFE3, FLI1, IRF9, EHF, ZBTB14, YY2, IRF8, ELF1, ETV7, MLXIPL, CTCF, E2F2, ELF3, BCL11A, BCL11B, STAT2, CTCFL, IRF3, ID2, USF2, TFEC, MITF, ELK4, IRF5, NFE2L2, ETV4, ZNF683, ERF, NFE2, ZFP42, MNT, ELF5, ELK3, ETV5, NR2C2, ETV1, FEV, ETS2, MAFK, ETV3, ATF2, ERG, GABPA, ID1, ELF4, RUNX1, ATF3, SMAD5, ELK1

Column: mmc5.xlsx-C_D1_Motif_Enrichment-motif_name
Genes (793): FOXA1, DBP, NFATC2, ZNF423, NANOGP8, THAP12, UNCX, HOXA3, WT1, IKZF4, HNF1A, NFYB, TBR1, GFI1, ZNF232, MXI1, CEBPA, ZNF784, SOX18, ZBTB49, EGR2, TBX19, MEIS3, MECOM, NKX1-2, HOXB9, BMAL1, SOX7, MYPOP, FOXD4L1, RORA, CDX2, GSC, STAT1, LHX9, DLX4, HMX3, RXRB, SIX4, IKZF1, EVX1, E4F1, NR2E3, POU2F3, TFDP2, RARB, NFKB1, CEBPD, HMBOX1, NFE2L2, IRX2, HMGA1, HOXC9, SMAD9, PKNOX2, MESP2, HOMEZ, DMBX1, NFATC1, MAFK, DBX2, RUNX3, HSF1, FOSL2, GMEB2, SRY, CEBPE, ZBTB18, TAL2, ZKSCAN1, HES2, TEAD4, E2F7, FOXN2, MITF, NEUROG3, ETV4, TGIF2, NFIX, ATF5, GLI2, ZBTB6, POU5F1, CUX2, MEOX1, ZNF35, HSFY1, TBX22, DRGX, DMRT1, HMX2, POU6F1, EVX2, FOXI2, SOX6, ZNF740, RREB1, ETV5, STAT5B, FOXD3, TBX20, HNF1B, POU3F3, DUX4, ID3, NR1D1, KLF4, BCL6, MYC, HOXC8, YY1, TOPORS, NFE2L3, ARX, RFX3, FIGLA, ZNF691, ETS1, NEUROD4, FOXK1, TCF15, TBX15, GFI1B, TET1, ZNF524, FOXJ3, ELK1, CREB3L4, E2F5, LHX1, PKNOX1, ATF1, ZHX1, SIX5, FOXN3, GATA3, SP7, ZBTB42, LHX4, TGIF2LY, NR2C2, GBX1, GATA1, POU4F2, NR0B1, SIX2, MSC, KLF13, PLAGL1, FOXD4, POU4F1, KLF2, LHX5, SP4, FOXL2, ZBTB3, KLF15, SIM1, ZNF683, SOX14, MEF2B, ZNF350, MIXL1, FERD3L, INSM1, PHOX2A, DMRTC2, NR1H4, HOXB7, BACH2, SOX17, HOXD3, FOXC1, BMAL2, ETV1, STAT4, HOXD11, TLX2, HIVEP2, MYOG, SIX6, SP5, CREB5, ZNF219, RXRG, SOX13, HOXA9, HOXC13, ZNF589, HIC2, HOXA13, LHX3, NRF1, TAL1, IRF9, FEZF2, ETV2, NEUROD1, TFAP2C, BCL11B, RFX4, SOX12, SOX1, TFDP3, NFE2L1, ZFP42, GCM2, GLIS1, SHOX2, YBX1, CDX4, TEF, SIX1, STAT2, HOXC10, MYF6, FOXO1, SP9, TLX1, MLXIP, ATOH7, SPZ1, PAX7, CTCF, EPAS1, UBP1, IRX3, HOXA7, GATA4, CLOCK, PRRX2, NPAS4, MEIS1, NFKB2, NEUROD2, RUNX1, HOXC6, HOXB13, SOX8, VSX2, FOXK2, TCF7L2, BHLHE41, PPARA, NR4A2, MGA, EGR4, TFEB, SCRT1, BPTF, XBP1, ATF6B, AP5Z1, ETV6, MSX2, HEY2, MAF, GSX2, DDIT3, FOXO4, IRF1, TCFL5, RARG, SOX21, FOXL1, NR3C1, KLF1, HIF1A, YY2, HOXD12, RUNX2, SMAD4, TP73, HIVEP3, ALX1, NRL, STAT6, FOXP1, GSX1, FOXD4L4, OLIG2, IRX5, LMO2, IRX6, ZNF148, PAX8, ZNF75A, EBF1, PBX1, TBX4, TLX3, FOXO6, PGR, KLF7, MLX, CREM, PAX2, ISX, IRX4, ZFX, ERG, NEUROG2, THRA, ZSCAN10, BHLHE23, MEIS2, MNX1, HINFP, NR1H3, BRCA1, ENO1, YBX2, ELF5, ZBTB7B, ALX4, TP63, PTF1A, VDR, EN1, LIN54, RAX2, TGIF2LX, MZF1, OLIG3, JDP2, BBX, ELK3, ZNF274, POU2F1, BARHL1, HIC1, FOXE1, ZFY, HOXD10, KMT2A, VENTX, EGR1, TBXT, ATOH1, CREB3L1, DLX3, SMAD1, FOXQ1, PRRX1, TCF4, ZBTB14, CREB3L3, MEF2C, SHOX, AHRR, TEAD3, FOXD1, EMX1, SOX2, TFDP1, CPEB1, HOXB6, ARID3A, EN2, PAX1, RFX8, NOBOX, GLI3, TP53, BARX1, TCF7L1, STAT5A, HEYL, TFEC, ISL2, NFYA, PBX4, ZSCAN16, MAX, LBX1, SMARCC1, SMAD3, LHX8, IRF8, PITX2, SREBF2, JUNB, SOX11, TFAP4, FOXF1, ZSCAN26, GABPA, ETV7, HESX1, OTX1, DLX2, NR2F2, CXXC1, PAX5, FOXD4L6, TERF2, KLF14, SOX5, EOMES, HOXD9, SPIC, CEBPB, ATF2, BCL11A, RELB, LCOR, SNAI3, NR6A1, PHOX2B, CEBPG, FOXH1, CDX1, HOXD4, PROX1, ZSCAN4, CDC5L, PURA, NR4A3, KLF3, SNAI1, POU3F4, ONECUT1, KLF12, HOXB3, RFX2, HOXD1, STAT3, REST, RORB, SOX3, SRF, NHLH2, ATF6, GLIS2, HOXA6, TCF7, OVOL1, TFAP2D, ARID3C, HOXA5, CIC, IRF4, ELF4, FOXO3, HOXC12, NR2F1, HOXC11, CBFB, HES5, NPAS3, ZIC3, OSR2, GBX2, ZBTB47, REL, KLF8, TWIST2, TCF21, LMX1B, FOS, HOXA11, MEOX2, HOXB8, FOXS1, SREBF1, RHOXF1, NFIL3, SOX4, DMRT3, PATZ1, FOXB1, ID1, NR2C1, MNT, MEF2D, RORC, BCL6B, HSF2, HOXA2, CUX1, ZBTB1, SOX10, RBPJ, LMX1A, TCF12, PITX1, MYCL, MECP2, IRF7, HOXD13, BSX, PRDM16, NFATC3, HIVEP1, TWIST1, ZBED1, HMGA2, ONECUT3, HNF4A, RAX, MYBL1, DMRT2, LYL1, ARID5A, TFAP2B, ZNF281, PAX6, ESRRG, PPARG, LHX6, KLF9, NFE2, NPAS2, FOXI1, HLX, FOXJ1, LBX2, NOTO, FOXM1, FOXA3, VAX1, CTCFL, PRDM1, PDX1, HEY1, SPIB, FOXD4L3, FOSB, MAFA, POU4F3, NR2F6, ARID3B, FOXP3, HES4, ATF4, HSFY2, IRF5, CREB1, ZIC1, NANOG, MAFB, E2F3, POU6F2, BHLHE22, RFX7, FOXD2, MTF1, ELF2, TCF23, ASCL1, VSX1, NFATC4, AHR, IRF2, BARHL2, NFYC, HOXA1, NFIC, NFAT5, TCF3, GATA2, NR5A2, TGIF1, FOSL1, GLIS3, TBX21, TBX5, NR3C2, ESR1, GSC2, ID2, NHLH1, ZFHX3, ELF1, GATA5, ZNF76, GATA6, USF1, POU5F1B, CEBPZ, ESRRA, ARID5B, SMAD5, HDX, ZNF202, FOXE3, TBPL2, TFAP2A, NR5A1, HNF4G, THAP1, HLTF, OSR1, POU1F1, BARX2, LHX2, ALX3, SNAI2, HOXB4, KLF16, TFAP2E, MYB, GMEB1, DNMT1, MAFG, ZBTB33, BHLHA15, NPAS1, ESRRB, TFCP2L1, FEV, SPI1, FOXB2, RFX5, SIM2, HOXC5, FOXP2, SP8, PAX9, AIRE, FOXD4L5, ZNF713, SP6, THRB, ERF, SP3, ZNF282, NR1D2, DPRX, EP300, ZNF263, ZBTB12, ZFHX2, MYBL2, HHEX, TFCP2, PRDM4, SOX9, POU3F2, ZNF384, SCX, CRX, ATOH8, IRX1, NR2E1, MLXIPL, NR1I3, MBD2, HMX1, PROP1, ETV3, HES1, BHLHE40, SIX3, PBX2, ZKSCAN3, VTN, FLI1, EMX2, HOXA4, POU2F2, TEAD1, DLX1, LEF1, ARID2, TBX10, KLF5, MYRF, BATF3, ZNF32, NEUROG1, ZNF410, SP2, NAIF1, ELF3, BACH1, NR4A1, SOHLH2, ARNT, MYCN, OTP, HOXB5, HOXD8, PITX3, GLI1, ZNF143, ELK4, CENPB, FOXP4, EHF, KLF6, ZNF333, TBP, ETS2, TBX2, HAND1, MEF2A, RARA, MYOD1, ESR2, FOXA2, FOXG1, ZEB1, HAND2, ATF7, JUN, MAZ, PBX3, OLIG1, NEUROD6, RELA, SOX15, PLAG1, ONECUT2, BATF, ZNF75D, SMARCC2, HOXB2, AR, FOXC2, KDM2B, FUBP1, KLF11, MSX1, TBX1, HOXB1, FEZF1, DMRTA2, SMAD2, E2F8, GCM1, GRHL1, USF2, IRF3, ZNF652, E2F4, E2F2, HES7, ZIC5, SP1, HMG20B, ID4, NR1I2, ESX1, TBX3, RFX1, PAX4, IRF6, YBX3, E2F1, TBX18, HSF4, PAX3, DLX5, NFIA, DUXA, CREB3L2, MESP1, ZKSCAN4, ZBTB7A, MYF5, ZIC2, SCRT2, ZNF354C, ASCL2, TFE3, OTX2, ARNT2, KLF10, HLF, MAFF, DLX6, ZBTB7C, RFX6, FOXJ2, ATF3, RXRA, SOX30, ZBTB4, FOXF2, NFIB, POU3F1, HBP1, JUND, EGR3, E2F6, NR1H2, ZIC4, CREB3, ISL1, PPARD, SPDEF, VAX2

Column: mmc5.xlsx-C_D1_Motif_Enrichment-Unnamed_32
Genes (81): CRACDL, CABLES1, HIBCH, CTIF, ENKUR, RASSF5, DMBT1, GALNT5, OSBPL3, CCDC88B, KLF5, SDC4, ST6GAL1, BIRC3, BDNF, HK2, STK17B, RIPOR2, CDH1, USP12, ADK, KCNC3, MMS19, LDHB, DNAH9, RNASE1, PFKFB2, CGN, ANKRD11, NMNAT2, PSKH1, TPD52, PI4K2B, CCN4, BCAS4, TDRD9, KPNA7, WWTR1, SYTL3, CENPT, TMEM245, LAD1, DUSP16, SYNE2, SHANK2, FBXO42, CAB39, CCDC68, FNIP2, RDX, MUC1, TMBIM1, USP40, SCNN1B, CACNA2D2, TBCD, HYAL4, PRDM10, LGALS3, PLCH1, EGFR, SLC4A4, SLC38A1, DGLUCY, AKR1C3, DGKD, CIPC, CCDC93, KRT19, RAB27B, EVA1A, HSPB8, C1orf116, FILIP1, RASEF, ARHGAP29, SRP68, PRDM5, FGFR2, SRI, DPY19L4
